Paper: PMC4344522
Source: Rummagene, which extracts columns of genes from supplementary tables. Genes are given as human symbols even where the study used another organism, and not in the table's order.

Column: supp_gkv089_nar-02307-m-2014-File004.xlsx-Sheet1-Gene_Symbol
Caption: SUPPLEMENTARY DATA
Genes (365): F2R, PLAT, E2F5, LGR6, IFI44L, TOX, ETV5, COLGALT2, TIMP2, PLCB4, LAMA3, ERRFI1, ABLIM3, SHC4, PDE2A, EPHA2, MAMLD1, SRPX2, MXD1, WNT5A, PRIM1, LIPG, TFPI2, ENC1, FN1, CPM, CREG2, LRIG1, TTYH3, CXCL8, TMEM87B, ZNF185, SPATA31G1, SULT1E1, TK2, B4GALNT1, ITGA11, TBC1D8, BEST1, TBC1D30, CYFIP2, SLC2A3, WDCP, TLCD1, TNIK, ALKBH8, AREG, MYEOV, ATP6V0A4, IL24, DIO3, EFR3A, FBXL4, LIPH, ANGPTL4, PRR11, PPP1R18, ETV4, MMP13, JAG1, SPART, MB, TNS4, IL17RB, NPAS2, SLC9B2, MUC1, L1CAM, TIMP3, POLR3G, MAP2K3, DOCK10, ARHGAP26, P4HA2, PAPPA, PDGFC, HTATIP2, PAPSS2, ADAM19, CEMIP, KLHL13, VASN, TGFBR2, ULBP3, NDRG1, BTD, ACSS2, ITGBL1, DUSP4, OSBPL1A, H2BC1, CXCR4, CCNG2, WWC3, SLC39A6, RRAGD, FUCA1, SIKE1, UBE2S, TOX2, TFDP2, CYP4V2, JUP, UGDH, MCAM, DDAH1, ANOS1, EREG, ACP2, DLX2, IGFBP3, NRCAM, SPRED2, FRY, PTGS2, RAB43, FBN2, TOR1B, KRT10, LDLR, DUSP6, VEGFA, NOG, METTL8, CDCA7L, TLR4, EPHB2, CCN5, SLC16A7, MAB21L3, VLDLR, TNFSF15, LMBR1, ATP11A, CFB, SVIL, MAPK6, CXADR, GDAP1, MALL, TGFA, PTGS1, ITGB4, TENM1, HMOX1, TMEM106C, TFAP2C, CKMT1A, LUZP2, PRNP, PLAUR, TNFRSF9, C3, CA12, SPRING1, THSD4, BCAR3, RUNX3, SH3PXD2B, EMP1, IL11, PHLDA1, PLK1, GRAMD1B, IL1RAP, IER3, ARL6IP1, IFIT5, SERPINE2, TINAGL1, HPCAL1, NEGR1, TPBG, ITPR1, IQGAP3, SERPINI1, SLC2A8, HMMR, FIBIN, KIZ, SLC27A2, CDCP1, NUDT12, HIGD1A, BRCA1, GMFB, GLO1, FHL1, ETV1, MBNL3, PPP2R2B, DHX35, PLEKHH2, COX6B2, SLC1A3, RERG, DAB1, RAB23, TMOD1, KCNJ15, ZCCHC9, NR1D1, CCND1, TNC, NT5E, ANTXR2, PRKCH, PLCB1, FLACC1, CEMIP2, KIF20A, HP1BP3, HINT3, GLRX, OR8S1, CAB39L, SLC41A3, CDH6, FAABTP, STS, PMEPA1, HMGA2, CSF1, MITF, SLCO4A1, SDC4, LPCAT1, P2RX5, ITGA6, SEMA4B, MFAP4, MRPL47, PRDM1, ARG2, ARHGAP42, DCBLD2, RAC2, GALNT10, ACYP2, GNG4, VAMP3, WDR47, JOSD1, EIF4B, LGR4, PXDN, UNC13A, ESRP1, SLC25A43, EOGT, CUBN, ANLN, TSPAN18, LAPTM5, KLHL15, SYBU, FOLR1, KIF4A, PSMB9, CCDC88C, LAMA4, ACLY, RP2, UBE2C, PGM2L1, TMEM243, ITGA2, EPS15, NRP1, FSTL4, PPARG, MFHAS1, SPRY4, C4orf46, SRPX, UBASH3B, DOCK2, LYPD3, ITGB5, SDCBP, MACF1, SLC20A1, NPR3, TGM2, LTBP1, STX1A, SERPINH1, ELF3, CES1, STC1, PLEKHG1, ADGRL4, PLA2R1, SLC26A6, SDC2, ITGA3, IKZF3, SERBP1, TEAD1, CDH19, PLAU, ZBTB38, LPP, SAT1, RBCK1, ANGPTL2, BMERB1, EXTL2, TGFBR1, ABR, CCNB1, MPPED2, FOXP2, RBMS1, LMO7, GNG11, SLC16A6, FOSL2, HMGN5, PPP1R1C, GDF15, ANPEP, DIO2, SLC11A2, MYO1G, ITGB3, PPL, PODNL1, HNF4G, HDDC3, DHRS2, NAV2, MICAL2, KIF14, HES1, PRPF8, NTSR1, CREB5, IGFBP5, PRSS23, TP53INP1, NPTN, COBL, CDH13, ANKRD29, PAPPA2, SMPD1, SUN2, GLIPR1, VGLL3, PITPNC1, E2F7, RO60, P4HA3, CCDC68, ANP32D, TGFB2, PTPRE, EIF4A2, UTP20, ATP8B1, CMSS1, SELPLG, SH3KBP1, PCGF3
